Paper: PMC4720447
Source: Rummagene, which extracts columns of genes from supplementary tables. Genes are given as human symbols even where the study used another organism, and not in the table's order.

Column: pone.0147344.s010.xls-positively_correlated_genes-GeneSymbol
Caption: in the microarray data to identify alterations between HCC4006ER and HCC4006 cells (S3 and **S4**)  Microarray results with fold-change (HCC4006ER:HCC4006) for the genes included in the list of genes positively correlated with ZEB1 in 38 NSCLC cell lines (See Table 2 and Supplementary Table S3 in ref. [14]).(XLS)  Click here for additional data file
Genes (75): ALPK2 AMPD2 ANXA6 AP1M1 APPBP2 ATP8B2 BCHE BMERB1 CAMK1 CAP2 CHN1 CHST10 CLCC1 CPEB1 CREM CUEDC2 CYBRD1 DCUN1D4 DDHD1 DLX1 DOCK10 DOCK4 DPY19L3 DUSP1 EMP3 EPB41L5 FBN1 FGFR1 GIT2 HECTD2 HECW2 IKBIP JAM3 LHX2 LIX1L MAP1B MSRB3 NAP1L1 NAV3 NXPE3 OSBPL6 OSTM1 P3H1 P3H3 PAPSS2 PCOLCE2 PHF10 PHF21A PMP22 QKI RAB11FIP2 RAB8B RAPGEF2 RBM24 RECK SACS SATB2 SCLY SIRT1 SLC16A6 SLC2A3 SLC35B4 SOCS3 ST3GAL2 STXBP4 SYDE1 TLCD5 TMEFF1 TMEM158 TNPO1 TPK1 TTC28 VIM WDR19 WDR35

Column: pone.0147344.s009.xls-negatively_correlated_genes-Gene_Symbol
Caption: were examined in the microarray data to identify alterations between HCC4006ER and HCC4006 cells (**S3**)  Microarray results with fold-change (HCC4006ER:HCC4006) for the genes included in the list of genes negatively correlated with ZEB1 in 38 NSCLC cell lines (See Table 1 and Supplementary Table S2 in ref. [14]).(XLS)  Click here for additional data file
Genes (217): ACP3 ADGRF1 ADGRG1 AIG1 ALDH1A3 ANKRD22 ANXA9 AP1M2 ARHGEF16 ARHGEF3 ARHGEF5 ARL14 ARRDC1 ATP2C2 B3GNT3 B3GNT5 BLCAP BSPRY C11orf52 C1orf116 CAMSAP3 CD9 CDC50B CDH1 CDH3 CDS1 CGN CHMP4C CLDN4 CLDN7 CLTRN COBL COMT CORO2A CRACDL CRB3 CST6 CTNNBIP1 CTSV CYB561 DAAM1 DAPP1 DDR1 DGKA DLG3 DNAJA4 DOCK9 DOK7 DSG2 DSP DST EHF ELF3 ELMO3 EMP1 EMP2 ENPP5 EPB41L5 EPHA1 EPN3 EPPK1 EPS8L1 EPS8L2 ERBB3 ERP27 EXPH5 F11R F2RL1 FA2H FGD4 FGFBP1 FRK FUT3 FUT6 FXYD3 FZD6 GAB1 GALNT12 GALNT3 GALNT6 GDPD3 GJB3 GOLT1A GPR160 GPR87 GRB7 GRHL1 GRHL2 GRTP1 HDHD3 HOOK1 HOOK2 HS3ST1 IGSF9 ILDR1 INAVA INPP4B IRF6 ITGB4 ITGB6 JUP KCNK1 KCNMB4 KDF1 KIAA0040 KLF5 KLK6 KRT15 KRT8 KRTCAP3 LAD1 LAMA3 LAMC2 LIMA1 LLGL2 LNX1 LRATD2 LRRC1 MAL2 MAP7 MAPK13 MARVELD2 MARVELD3 MDFI MOB3B MREG MST1R MUC20 MYO1D MYO5B NECTIN4 NET1 NHSL3 NMU OVOL1 OVOL2 P2RY2 PAK1 PAK6 PATJ PKP3 PLA2G12A PLEKHA7 PLEKHF2 PPL PROM2 PRR15 PRR15L PRRG2 PRRG4 PRSS16 PRSS22 PRSS8 PSTPIP2 PTK6 RAB11FIP4 RAB17 RAB25 RASSF5 RHOD RIPK4 S100A14 SACK1F SCAMP2 SCEL SCNN1A SDC1 SEMA4D SERINC2 SERPINB5 SFN SH2D3A SH3YL1 SLC2A1 SLC37A1 SLC44A3 SLC52A3 SPINT1 SPINT2 SPTBN2 SRCAP SRPX2 SSH3 ST14 ST6GALNAC5 STAP2 STARD10 STYK1 SYK SYNE4 SYTL1 SYTL4 SYTL5 TACSTD2 TGFA TINAGL1 TJP3 TMC4 TMC5 TMCC1 TMEM125 TMEM40 TMEM45B TMPRSS4 TNFRSF21 TNFSF10 TRAF3IP2 TRIM29 TSC22D3 TSPAN1 TTC9 VPS37B WFDC2 ZBED2 ZFYVE21 ZNF165 ZNF185
